Paper: PMC3601020
Gene lists read by software from the paper's tables and supplementary files (Rummagene). Names were converted to human gene symbols, whatever the organism studied; row order is not kept.

Column: 1743-422X-10-48-S4.doc-0-Anticodon
Caption: The Bc**4**  Additional file 4: Table S4tRNAs discovered in the sequence of Bc341v3 using tRNAScan-SE  Click here for file
Genes (11): ITGA2B, FBN2, CAT, QPCT, GLYAT, TAT, TBX1, SFXN1, GGT1, GCA, GAA
